Paper: PMC12000390
Gene lists read by software from the paper's tables and supplementary files (Rummagene). Names were converted to human gene symbols, whatever the organism studied; row order is not kept.

Column: 42003_2025_Article_8031.nxml-Table_2-Indicator
Genes (11): G6PC2, HKDC1, FASN, G6PC1, CD36, CPT1A, HMGCS1, G6PC3, HMGCR, SCD, CD274
